Paper: PMC6885285
Source: Rummagene, which extracts columns of genes from supplementary tables. Genes are given as human symbols even where the study used another organism, and not in the table's order.

Column: 7275289.f1.xlsx-Sheet1-Supply_table_1_The_list_of_genes_associated_with_INHBA_Spearman_s_Correlation_0_8_in_Ovarian_Serous_Cystadenocarcinoma_TCGA_Provisional
Caption: Supply Table 1: listing of genes associated with INHBA (Spearman′s correlation > 0.8) in ovarian serous cystadenocarcinoma (TCGA, provisional). Supply Table 2: KEGG pathway analysis with genes associated with INHBA. Supply Table 3: Gene Ontology analysis with genes associated with INHBA. Supply Table 4: listing of the genes included in the Yoshihara's 141-stromal signature (141 genes). Supply Table 5: ssGSEA scores of Yoshihara's 141-stromal signature in GSE9891, GSE26193, GSE51088, and TCGA dataset  Click here for additional data file
Genes (23): BHLHE22, ITGA11, PRRX1, COL8A1, ECM1, GREM1, COL5A1, ALPK2, FAP, FN1, SERPINF1, LRRC15, CTSK, LUM, ADAM12, COL5A2, VCAN, COL11A1, SFRP2, POSTN, ITGBL1, THBS2, COL1A1
